Paper: PMC5371596
Gene lists read by software from the paper's tables and supplementary files (Rummagene). Names were converted to human gene symbols, whatever the organism studied; row order is not kept.

Column: fonc-07-00046.nxml--Gene
Caption: Excitatory amino acid transporter-3 levels are increased by neuregulin-**1**  Genes and corresponding proteins regulated by Nrf2SLC1A1GCLCGCLMTXNRD1G6PDSLC7A11HSP70HSP40MTHFD2IDH1
Genes (9): MTHFD2 HSPA1A TXNRD1 G6PD SLC7A11 IDH1 GCLM GCLC SLC1A1
